Paper: PMC9747701
Gene lists read by software from the paper's tables and supplementary files (Rummagene). Names were converted to human gene symbols, whatever the organism studied; row order is not kept.

Column: 41598_2022_Article_25811.pdf-1-Common_name
Genes (52): KCNK9, GABRA5, TGM1, SLC5A1, HTR5A, GLRA1, PLA2G7, HCRTR2, PARP1, FLT3, IKBKE, PIK3CD, F13A1, CRACR2A, AR, MAPK3, ZAP70, CSNK1A1, CSF1R, PDE2A, GRK2, GRM2, S1PR1, SCN10A, KCNK3, HTR7, PIK3CG, CETP, PIK3CA, PLK1, PIK3CB, PDGFRB, P2RX7, KDR, CTSS, MKNK1, DGAT1, P2RY1, GCGR, CTSK, FLT4, MKNK2, SLC9A1, TGM2, NPBWR1, ADORA2A, PDK1, MYLK3, MAPK1, ADORA2B, CNR2, SCD

Column: 41598_2022_Article_25811.pdf-3-Common_name
Genes (42): MTOR, ESR1, APP, ATM, BACE1, NR1H2, CA1, TDP1, CA9, ACHE, ELANE, GRM1, BACE2, MAPT, HRH4, PTGS2, CTSD, CTSV, RORC, DHODH, PI4KB, HCRTR1, NR1H3, CTSL, CFD, CTSB, ELOVL6, NEK2, NPY5R, CXCR2, ESR2, GRIA2, MMP13, SLC6A9, CA12, F9, CALCRL, MALT1, BDKRB2, SCN9A, TLR9, CA2
